Paper: PMC9206042
Gene lists read by software from the paper's tables and supplementary files (Rummagene). Names were converted to human gene symbols, whatever the organism studied; row order is not kept.

Column: v1.xml-Table_2-Gene
Genes (7): ALDOC ANO5 CCL18 CCN3 CCN6 DGKD NOS2
